Gene lists read by software from the paper's tables and supplementary files (Rummagene). Names were converted to human gene symbols, whatever the organism studied; row order is not kept.

Genes (9): ATP5PF F10 F11 F2 F3 F5 F7 F8 F9
Column: v1.xml-Table_1-ID

Paper: PMC13745341
